Gene lists read by software from the paper's tables and supplementary files (Rummagene). Names were converted to human gene symbols, whatever the organism studied; row order is not kept.

Genes (65): IPO4, RRP12, UTP4, NAF1, MRPL1, TFB2M, WDR74, POLR3F, DDX10, HSPA9, TRMT1, UMPS, SDAD1, WDR43, MPHOSPH10, TRMT2A, RPF2, POLR1C, DHX15, RPL7L1, PDCD11, TTC27, DIDO1, AATF, NOLC1, TRMT61B, DDX56, EIF1AX, ABCE1, DNTTIP2, RSL1D1, NOP14, NOC2L, CEBPZ, MRTO4, PSME3, NOP2, URB1, UTP18, RIOK2, HEATR3, POLR3A, ZNF622, NOM1, PRMT5, IMP3, FTSJ3, PWP1, POLR3D, SSB, WDR36, EXOSC10, DRG1, AAMP, WDR3, DKC1, G3BP1, FCF1, DDX31, DNAJC21, PUM3, UPF1, POLR3B, DDX27, UTP20
Column: 41597_2023_2699_MOESM2_ESM.xlsx-Yellow_hub_128-Symbol
Caption: Supplementary hub_gene_set

Genes (286): KIFAP3, CHCHD4, WARS2, TRMT1, SRP68, PPP3R1, MPHOSPH10, SLC39A6, ELOC, NOLC1, BCL2L1, PFKP, DIDO1, DCAF7, RIOX2, LCORL, NOM1, EIF4G1, MIDEAS, RPS6KC1, WDR20, GNPTG, API5, SLC16A6, GADD45G, RAB14, FTSJ3, PRMT5, EIF1AX, AATF, TRIM27, UTP4, METTL9, MCEE, TOMM20, TFB2M, POGZ, ATRX, ABCE1, PRDX1, RSBN1, UMPS, SFMBT1, RCE1, THADA, NCBP2AS2, STRN, TK2, ATP13A1, IDE, ZNF438, SSB, MAPK6, HSPA9, URM1, AHCYL2, DDX10, MAT2A, SYS1, SELENOI, RAB1A, CDC42, UTP18, SYNCRIP, POLR3D, KDM6B, NCSTN, POLR3F, BTG3, PBDC1, DDX56, FASTKD3, MED14, GRK3, NOC2L, ZBTB12, MTERF3, RHBDD1, PPARA, KIAA0930, PTGER4, AZIN1, RBIS, DUSP11, NOP2, TTC27, ILKAP, TRMT2A, TOP1, KDM2A, MALT1, NAF1, PRKCA, ELAVL1, NRDC, SLC1A5, DNAJC10, MLH3, CCDC137, FBXW12, COPS7B, ASB6, PDSS2, BAZ1A, CAPN1, FCF1, RPL7L1, PCGF2, CRAT, KCNN3, IMP3, TRNT1, PUM3, EXOSC10, VLDLR, RCC1, PTK2, ZNF622, DCTN5, MVK, SCFD1, DNAJC24, MRTO4, MRPL38, OTC, PRDM11, TEX264, ZNF800, FUBP3, NLRP12, HLA-DQB2, DNTTIP2, CCDC158, MAPKAP1, TRMT61B, TMEM67, MANBAL, RPF2, DKC1, SLC4A10, HRAS, MAP1S, TGM1, CCDC127, NUP98, BTBD9, PSME3, GCDH, TLE1, RDH14, METAP2, BTBD3, RAB8A, CD9, CHD1, HNRNPA0, RMND1, TRMT10A, ARCN1, TARBP1, SULT2A1, TAB3, SMYD5, GRSF1, ENTPD7, PPP2R1A, GAK, USP12, AHSA1, NOP14, MGME1, WDR3, CEBPZ, DHX36, LDLRAP1, CHD7, BTN2A1, POLR3A, KCTD2, ALG8, UGT2B17, PLCD1, SDAD1, DNAJC16, SCYL1, KDM4C, NUCB1, WDR74, PLIN2, G3BP1, SF1, DDX27, DNAJA2, TRNAU1AP, FAF2, RAB11B, POLR3B, PDCD11, AAMP, PEX12, MRPL1, GIN1, TIMM44, SMARCA5, ZBTB35, IFRD2, XAB2, PCGF3, CHCHD5, DCTN4, JPT1, HCAR3, TFRC, PCBD1, HSD17B14, ZBTB39, HEATR3, UBE2D4, DRG1, POLR1C, TTL, HNRNPA3, WDR36, CASTOR2, FKTN, PM20D1, TMEM60, EIF1B, SMIM11, HIPK1, PDE6D, RDH13, NACA, PDLIM4, WAPL, DHX15, RIOK2, UTP20, LENG1, HCCS, SLC30A7, SRCAP, PTGES3, PPIG, MTHFR, PWWP2B, URB1, EHD1, SLC6A6, DPP9, SRP14, BRIX1, PWP1, PPIB, YY1, SRSF5, COG8, UTRN, RRP12, PNPT1, WDR43, TOMM7, SMAD3, DPH6, DDX31, DCUN1D5, JUND, PEX10, PQBP1, PKP3, ZMIZ1, HELQ, C6orf136, EEF1AKMT1, IPO4, UPF1, DNAJC21, AP4E1, MTM1, RSL1D1, UGGT2, CAMLG, IREB2, RREB1, LYSMD1, XPO1
Column: 41597_2023_2699_MOESM2_ESM.xlsx-Yellow-Symbol
Caption: Supplementary hub_gene_set

Genes (207): CXCR4, RGS1, KLF9, ATF3, RPS4X, ZNF319, USP1, CHSY1, RALGPS2, DUS2, SAFB2, TBCB, CREM, SLC7A3, IL6ST, GRWD1, ACTN4, CDCA4, NAB1, SPAG1, CYB5A, RFK, CDC42EP4, PPP1R15B, PDK1, RAP2A, PHF3, UTP11, DUSP8, KPNA2, UBE2G1, SIK2, LAMC2, SLC35D2, BBX, MAP3K4, ST6GALNAC1, NADSYN1, PHF6, PDPK1, BET1, DMAC1, PDCD4, TMEM250, PSME3, PCYT2, CDCP1, HBEGF, ATP5PD, GNPNAT1, PPP1R15A, RDH13, JUN, UFSP2, RER1, PPARG, AFAP1, RSBN1L, EIF4G2, TENT5A, TRAPPC5, CLPB, DUSP7, EHMT1, GANC, SLC35F2, TSC22D2, XPO5, SMG6, HMGXB3, RBM17, FSTL3, DHRS13, PEX14, NUDT8, TTLL4, PPM1A, RBM10, FHL3, HSPA4, ZBTB21, DDX19B, ZFAND5, RARG, CLINT1, CHTOP, CLEC4C, PDCD6, PNP, BLOC1S6, CIART, GORASP2, PTGR2, HIVEP1, ADNP2, ZMYND19, GADD45A, EGLN3, FLII, LARS2, PTGS2, LIPE, ZDHHC18, RAC1, SUSD6, CCS, C19orf47, SLC39A1, RPP14, SFXN1, DUSP1, HMGCR, ABHD4, ZFAND2B, POLM, RASSF5, RELB, TRIAP1, TMEM101, UPF3B, HECA, NAGA, UGT8, SLC35E4, TET1, EPHA2, NAP1L4, KLHL11, FAM193B, SLC6A15, VDAC2, EPRS1, MAFF, DNAJB1, PIM1, SERPINE1, CAAP1, RCAN1, CCDC86, MAFK, IDH2, DTWD2, RGS2, ABCF2, DUSP5, TRIB2, COG2, PRDM1, FZD4, SCARB2, EGFR, ZBTB40, ARMC1, SLC7A5, TUBGCP4, ZCCHC4, TIMM17A, CD44, LRRN4CL, DDX5, PRPS1, NIPA2, LTB4R, FN3KRP, TAT, KIRREL3, PWWP3A, MGAT1, GNL3L, JUND, STT3A, DNAJC12, PTPN2, AGFG1, CSRNP1, ISG20L2, USF3, PDAP1, SAR1B, IL1RAP, LIPG, ELOVL4, PRELID3B, SEC23A, CCNL1, CAD, KMT5C, CD151, MDN1, ZHX1, ITPKC, PFKFB3, SOCS3, DNAJA1, MTO1, CEACAM5, FAM219A, ARPP19, TMEM14A, WDR46, MRPS21, BTNL2, TMEM181, RGS5, AGPAT5, CYB5R3, RAB1A
Column: 41597_2023_2699_MOESM2_ESM.xlsx-Red-Symbol
Caption: Supplementary hub_gene_set

Genes (448): PTGES, HSPA13, PAGR1, GSTM3, PSPC1, TASOR2, TAF7, SCFD2, EP300, PEAK1, PSMG4, RPL37, ARL9, UBL5, CNOT6, ZZZ3, CABLES2, ARK2N, RAI1, BPNT1, LUC7L3, GTPBP4, ABRAXAS2, MPC2, UQCRFS1, DAPK3, GID4, BAZ2B, TBC1D4, PPP2CB, RCN2, ATG12, SDF2, SNRNP35, PAM, TSHZ2, CHIC2, NDUFB3, FBXL19, RASA2, THBS1, FDXACB1, SOCS7, NEDD4L, JKAMP, PTGR3, WDR41, ESD, HK1, PLSCR1, PDE3A, TMEM203, NLRP12, LAMB3, VAMP4, PKP3, ATP5MG, GTF3C5, TACO1, SRRM2, MYCN, RAB23, TNIP2, AP3M1, ZCCHC8, IRAK1, SCAP, SEMA4G, ZRSR2, ANAPC2, IL7R, RBM12, NOS1AP, VPS13C, SPTLC3, PIP4K2B, KBTBD2, MAN2B1, RTKN, CCNG2, CLDN4, USP38, ANKRD28, PRDX1, POLR2A, RNF180, ILDR1, TKT, SMUG1, ABCA2, SSH1, RNF175, DSP, MGMT, NLRP14, PER2, RTF1, ARID5B, LGALS8, RMC1, RANBP2, LTBR, DAG1, TRIM59, ZNF518B, STAM2, USP48, GRB7, RHOB, SCP2, ANAPC10, COX6C, OXSR1, KLHL33, MPDZ, ZNF706, MSH3, SLC39A11, CPED1, FAM234B, UBE2H, EXD3, CDK9, AGPAT4, RPL3, TMOD3, SOST, NGEF, DOT1L, SAMSN1, RELT, NUB1, CAPN2, MDH1, YAE1, MTRF1, PRKAR1A, RBM15, TOPORS, RGS3, BLTP2, EXOC3, PTPN23, SETD9, MYO10, ATP6V1D, PODXL, SSNA1, TRABD, HNRNPH1, NTHL1, ASB3, MMADHC, SLC46A3, COX6B1, ABHD17A, ANPEP, C5orf24, PDE8A, ELOVL7, ADCK1, ABHD10, GRB10, TARS1, GTF2H3, SNX16, UROS, ZFR2, IFRD1, PDIA3, SLC38A4, DNAJC7, PRKDC, PEX1, CAPNS1, NPLOC4, GIMAP7, HDAC4, STRADB, EXOC2, C1orf21, CCN1, TMED5, MAP3K21, LRP12, CBY1, PRCC, GEMIN8, GCNT3, SH3BP2, G3BP2, DKK1, BCL2L1, ZNF644, SNRK, DDHD1, SEC24A, BDP1, ABCA1, SH2D1B, CHCHD7, ADAM9, PLK3, JOSD2, CDC50A, MPO, APOO, SLC12A3, F3, RAB6A, CEACAM5, MMP13, KDM4B, RNF152, GIMAP8, LEMD3, FBXL4, IMPA1, USP42, SAT2, FBXL12, NDUFA8, KCTD5, RNF6, DHX57, NDUFB6, PIGV, TRIM37, STK11IP, RAB22A, C1orf116, AKAP7, SPRY4, H1-2, ZNF638, ATP5F1D, AKAP12, SHOC2, ATG2B, MAP3K3, ING2, AP5M1, DYM, ZDHHC13, RBM26, KCTD6, PTRHD1, TGFBR1, ZCCHC7, ATXN2, ELOVL1, FHDC1, RPAP1, TRAPPC8, DXO, TGM1, RBM25, RRAGA, TRPM6, NDUFS8, ALG2, NINJ1, PLEKHG1, MAP4K4, CNOT2, CALR, PERP, HNRNPR, GSDME, ZNF646, DDIT3, CCDC93, IDO2, SIKE1, XPO7, GALNT3, LRRC28, GJB3, TMEM100, UGP2, ZC3H10, OSBPL3, SNX11, POFUT2, GDPD1, C1orf115, PNKD, JUN, UCHL1, DDX21, PCP4, CCDC18, ATG16L1, CDKN1C, SAR1B, RREB1, CCDC142, EPCIP, TXNDC9, TRPV4, PDHA1, MPI, RNF5, NDUFA13, SDF2L1, POLR1D, NDUFB10, FBXO32, SOCS3, HECTD1, NDRG3, RAD1, MGST1, RSF1, ATOX1, PPP1R14B, TPBG, KCNJ16, LRR1, PPP3CC, SLAIN2, EMP2, RCOR3, STK35, ETS1, SLC35E1, NELFA, MIEF1, ENTREP1, PSMA3, NEK7, KLHL8, KIF2A, SIL1, CBX7, PIK3R4, RBMS1, ZFY, ELL, VGLL4, MARK2, TRIM43B, NEDD1, FAM193A, R3HDM2, VEGFC, PRKACA, ECI2, EBF3, ZNF281, PIP5KL1, ACSL3, PEDS1, ARL5B, SIRAL1, SLC35A4, ATRX, ENO3, STARD10, TAF15, CIPC, NDUFS6, IFFO2, ARAP2, CEP97, FBXO3, FUCA1, RBBP6, RNF26, LCP2, PHF14, MAT2A, HINT1, STUB1, ITGA2, MTERF1, WSB2, AP2A2, ROCK1, REV1, BTG1, TAX1BP3, STYK1, RFXANK, ZFHX4, EDNRA, IL1R1, MLH1, YTHDF1, TGDS, SDR39U1, PAPOLG, SCARB2, COX5B, DYNC2I1, STK4, KPNA6, IPO8, ARHGAP10, CERT1, MACC1, PRDM1, CCNT1, ORAI2, RPS26, SCAMP1, USP6NL, CUL2, MOB4, AGO3, PPP2CA, RDH13, EPHA7, MITF, DAGLB, ANKRD6, DTX3, ACTR10, RPS6KA3, USO1, HMG20B, TIA1, CTTNBP2, L3MBTL3, DMXL1, PFKFB2, PAIP2B, RGL1, NLRP1, MIER1, UBE2J2, DTD2, RAB1A, DUSP7, RGS4, RPL39, RND3, TMEM131, RNF214, ZRANB3, NDUFS7, MIB2, CEBPG, RGP1, CEP128, ARRDC3, ARHGAP31, MTRES1
Column: 41597_2023_2699_MOESM2_ESM.xlsx-Blue-Symbol
Caption: Supplementary hub_gene_set

Genes (130): IDH2, ST6GALNAC1, SH2D1B, IL17RC, GDF15, TRIM27, GANC, KLHL33, BCO1, NLRP13, DUSP1, PM20D1, GRAMD2B, ARHGEF15, SHE, TRPV4, B3GNT2, ILDR1, CLCN2, HBEGF, NOXO1, NAB1, GDPD5, MTCL2, GAL3ST1, PLXNB1, KPNA2, NR1I2, HSPA4, KIRREL3, SULT2A1, OLFM4, CERS2, PTGES, SLC39A1, TAT, NLRC3, STYK1, CISH, LYG2, ACOD1, AHCYL2, GIMAP5, NQO1, H1-6, LTBR, PRDM1, MCOLN3, ACAN, DHRS13, CASKIN2, GADD45A, DEPTOR, ANPEP, MCEE, CEACAM1, BRIX1, PCYT2, TPBG, TLE1, CABLES2, MEST, AVPR2, GALNT8, DMRT2, CD44, SLC5A3, ELOVL6, VCL, GPR68, DGKA, HAS2, SPRY4, DSCAM, SLC67A2, HCAR3, RGS2, SQLE, KIFAP3, KCNJ1, LIPG, SOCS3, H1-2, DUSP8, GJB3, IPO4, NNT, ATF3, PTGER3, GPR4, ADM, PDE8B, PNP, EMILIN3, KLF5, FHL3, EEIG2, KCTD5, MAL, RALGAPB, PLK3, DCHS2, RCAN1, SEC23A, SLC16A6, SLC14A2, IL10, SLC4A4, PRELID3B, GGH, BTG3, GNPNAT1, MMP13, B3GALT4, EIF4G2, GCGR, NR4A2, SIK2, IRF2, PSAT1, SLC25A12, MPO, C1QL4, PAQR8, HLA-DQB2, RGS16, LTB4R, CLDN4, EPHA2, TGM5
Column: 41597_2023_2699_MOESM1_ESM.xlsx-MSG16-vs-FWG3-Unnamed_1
Caption: States, is one of the most important farmed fish species in the world1–5 (Figure **S1**)  Supplementary DEGs_Set

Paper: PMC10630468
